Paper: PMC12715773
Gene lists read by software from the paper's tables and supplementary files (Rummagene). Names were converted to human gene symbols, whatever the organism studied; row order is not kept.

Column: fcaf482.nxml-Table_2-RepeatID
Genes (17): ATN1, GIPC1, ATXN8, TCF4, ATXN2, HTT, DMPK, ATXN1, DCXR, PABPN1, ATXN3, PPP2R2B, NIPA1, NOP56, RFC1, CACNA1A, AR

Column: fcaf482.nxml-Table_2-Disease
Genes (15): DMPK, TCF4, TWNK, HTT, GIPC1, PPP2R2B, PABPN1, RFC1, ARX, CACNA1A, NOP56, ATXN3, ATXN1, ATN1, AR
